Source: Rummagene, which extracts columns of genes from supplementary tables. Genes are given as human symbols even where the study used another organism, and not in the table's order.

Genes (5): HNF1A PDX1 GCK HNF4A HNF1B
Column: v1.xml-Table_3-Gene

Paper: PMC8970616
